Paper: PMC10790656
Gene lists read by software from the paper's tables and supplementary files (Rummagene). Names were converted to human gene symbols, whatever the organism studied; row order is not kept.

Column: jir-17-223.nxml-Table_2-Gene
Genes (6): NOX4 PIBF1 OAS3 ITGAV AKR1C3 SMPX
